Gene lists read by software from the paper's tables and supplementary files (Rummagene). Names were converted to human gene symbols, whatever the organism studied; row order is not kept.

Genes (212): TLN1 FGFR3 POLQ ARHGEF12 ITGAX ITGAV MSN SDCBP PAX3 ABI1 PTK2 FER RHOA HDAC5 MAP3K8 P2RY8 ITK HDAC3 CHEK1 LIMS1 FLT3 RAD50 RICTOR EGFR TRAF7 ATM ZYX LDB3 PVR ITGAE VCL PFN1 PAK2 MRE11 CASS4 JAK2 BCAR1 FN1 KTN1 CDK2 CSRP1 PAK4 DAPK3 LASP1 NRP2 KNL1 ITGA1 JAK1 BIRC5 FHL2 FES TRPM7 GRB7 OSTF1 ARPC2 ITGB3 ENAH CFL1 PDGFRA EZR PARP2 PPFIA1 ITGA2 CD47 FBLIM1 HDAC6 ITGA3 NRP1 AJUBA KCNH2 ITGB8 FERMT2 MAPK12 ZFYVE21 MAPK11 SH2B1 CTNNA1 GRB2 HAX1 TRIP6 RAD51 PAK5 TES MAPK3 PRKD1 ITGA8 NBN ITGA10 ITGB2 PAK6 CRKL LRP1 LIMS2 ITGB7 CSNK1D PRKACA ABL1 ITGAD ESR1 CDK3 CDK9 LPXN PTK2B KIF11 SH3KBP1 KEAP1 PARVA MAP2K1 DDR1 SDC4 FLNA LPP FERMT3 RAPH1 XIAP ERBB2 CORO2A VASP PALLD NOTCH1 CEACAM1 RET ARID1B PAK1 ILKAP AKT1 MDM2 ITGAL NTRK2 ITGB1 HDAC4 APPL1 ITGB3BP FLT4 HDAC10 ITGA9 ITGB6 GPC3 MAPK13 RPS6KA4 ITGB5 FGFR2 PKD1 MATK CTTN PRKDC RACK1 ITGA4 CORO1B SORBS3 THY1 CRK KDR BTK ADGRV1 ITGB1BP1 CAV1 TNS2 ABL2 NDEL1 MAPK14 ITGA5 SLC3A2 GAB1 ITGA6 ERBB3 PRKG1 HDAC7 FERMT1 NCK2 SVIL ACTB MAPK8 ITGA7 SHC1 ITGA11 MST1R CD151 PIK3CA HDAC8 CSF1R ITGB4 SMPX NUDT16L1 CDH1 HDAC1 TGFB1I1 HDAC11 PXN HDAC2 PARVB NF2 APPL2 SYNM ENG MTOR MAPK1 SORBS2 MAPK10 FLT1 IRS1 MAPK9 PARP1 NEDD9 TNS1 CALR HDAC9 SORBS1 NEXN PAK3 EP300 ILK
Column: mmc2.xlsx-Cordes_lab_genes-Experimental_data_on_Cordes_lab_genes
Caption: Supplementary material

Genes (30): ILK ABL1 RAD51 ILKAP ITGA6 EGFR MAPK1 PAK4 RAPH1 MRE11 KEAP1 MDM2 ITGB8 PTK2 CAV1 PARP2 ATM MAPK8 MAPK3 HDAC1 CDK9 DDR1 FHL2 ITGA3 ITGB1 RAD50 SYNM PRKDC LIMS1 PARP1
Column: mmc2.xlsx-Literature_Search-Unnamed_0
Caption: Supplementary material

Genes (206): CDK5 CTNNA1 FZD7 EFNA1 OBSCN LIMS1 MFGE8 MYO1G KLF5 MEF2A CTNNB1 SYK CX3CR1 TCF15 ITGAV SPN ETS1 ITGA5 CLDN4 ICAM1 FOSB NT5E NID1 MYL9 SOX10 MYB CD47 ZNF148 CDH1 JUNB HNF4A SMAD1 COMP IL1B LILRB2 ETV4 COL17A1 ACTN2 JUP AXL EZR LAMC1 SMAD9 ZIC2 ACTN1 TNC IRF2 COL6A2 DPP4 PRRX1 TFAP2C ETV5 TNFAIP6 ITGB6 PKP2 RARG GATA2 LAMC2 NCOA3 BCL11A ITGAX NTN1 HBP1 CREB1 EPHB3 TCF12 LAMB3 HCK TCF7L2 MSN LGALS3BP JAM2 CEBPZ FOXO3 EPHA2 CD2AP EDIL3 IRF6 IBSP ROBO1 COL5A1 SORBS1 ITGAM ITGB2 TBP PPIA STAT2 FOXO1 LAMA4 ITGA11 EGR1 CDH2 PROX1 TCF3 ITGB1 BAIAP2 PTPRC SOX4 LOXL2 CD151 SMAD5 RBPJ TGFB1I1 ITGB3BP ITGA2 SOX17 ADAM12 NR3C1 MYC STAT5A EFNB1 CD93 PKD1 ACTB NR5A2 BHLHE40 AJUBA VEZT RAC2 FERMT1 FAP MYL12A LPXN ITGB8 ANXA1 SOX13 SPP1 EFNA5 TCF4 KRT18 VCAM1 ELK1 ISL2 THBS1 ITGA6 CDH3 ASCL1 PVR ADAM9 EFNB2 COL6A3 PGR GATA3 ADAM8 KCNIP3 PALLD COL4A6 PPP1CA TGFB2 RAC1 ANXA2 GLI3 PARD3 GLI2 TP73 SNAI2 CD24 CD9 PSTPIP1 POSTN FOXP3 THBS4 ALCAM ZFPM2 LRG1 BMAL1 ARF6 ITGB4 ZNF639 SATB1 MCAM ITGAL PDGFRA CDX1 PLEK NFATC1 MTF1 PKP3 LAMA3 CLDN7 CD44 RXRB EPHB4 TGFBI MUC16 XBP1 MBD3 PARVG F11R RXRG ITGA3 TRIP6 ZEB1 SPON2 COL3A1 NKX3-1 CEACAM6 CD4 BCAN CEACAM1 MUC4 PECAM1 DSP EPCAM CDH17 NR1H4
Column: mmc4.xlsx-A_-_OS_all_SigLevels-Survival_source_data_for_figure_3A_left_heatmap_All_patients; mmc4.xlsx-A_-_OS_all_SigLevels-Unnamed_1; mmc4.xlsx-B_-_OS_RT_SigLevels-Survival_source_data_for_figure_3A_right_heatmap_RT_patients; mmc4.xlsx-B_-_OS_RT_SigLevels-Unnamed_1; mmc3.xlsx-C_-_Selected_Adh_ass_scDEGs-Ensembl_ID; and 1 more
Caption: Supplementary material

Genes (41): ITGA11 LOXL2 AXL MYL12A ACTN1 TNFAIP6 CD44 NT5E ITGA6 KRT18 ITGA3 ITGB1 CDH3 MSN EPHA2 EFNB1 ITGAV SPP1 ANXA1 LAMC2 PPP1CA COL5A1 LGALS3BP ITGB4 ZIC2 ANXA2 EFNB2 CTNNA1 LAMB3 POSTN CD151 ITGA5 ITGA2 TGFBI SNAI2 PKP3 FAP ACTB BHLHE40 ADAM12 RAC1
Column: mmc4.xlsx-C_-_aaGOI_PancancerSurvival-Survival_source_data_for_figure_3C; mmc4.xlsx-C_-_aaGOI_PancancerSurvival-Unnamed_1; mmc4.xlsx-D_-_aaGOI_CancerTypeSurvival-Source_data_for_figure_S4; mmc4.xlsx-D_-_aaGOI_CancerTypeSurvival-Unnamed_1
Caption: Supplementary material

Genes (2408): ZRANB3 VAC14 CTBS BEGAIN ZNF93 TRAPPC5 MAGT1 CHMP4B FAM199X GSTM5 TMEM38B SSR4 NME1 COPA F11R YME1L1 MEST NNAT PNPT1 ZDHHC12 ANAPC13 LYN BCKDHA H2AZ1 GUSB TRRAP ZCCHC9 MED1 HIBADH SSNA1 GNA14 STT3A APOOL GATC TMED9 RYR2 IPO4 FERMT1 PRR11 COMMD9 DDX52 CES4A RPS8 LIG3 RPL17-C18orf32 DTD1 METTL2B DEPDC1B AVL9 ARHGAP20 XPOT SF3B4 PHB2 RIC3 USP39 GINS4 MRPL52 PHAX EEFSEC PAXIP1 MMP15 VARS1 TMED2 AURKA ABHD17C FBL XRCC4 FAM222B SLC52A2 NDUFS6 EPHB2 ZMPSTE24 KDM1B UBA52 PIGT EIF5A MAGED1 DNASE2 RRM2 PSMD3 CINP BRMS1 NUSAP1 DNAJC21 KRR1 DGUOK TP53 MRPL35 SAPCD2 TTPAL DR1 LEPROTL1 AMY2A VANGL1 G3BP2 COPS6 VTA1 GOLPH3L MIF WDR12 TIMM10 TOMM22 AHCY DTYMK KDELR1 CTRB1 SPG21 FBXO45 CBX2 PRMT6 DDIAS ATAD2 H2AX DOLK INCENP ARPC3 NXPH4 FEN1 GLB1 PPIL1 TSLIG3B MTFR1 ZDHHC4 SDHAF3 GNG4 SLC39A9 DERL2 GAR1 TACC3 JMJD7-PLA2G4B BET1 TACO1 WDR62 SMIM15 EIF3B MASTL EMG1 HNRNPA1 RAB8A MCM5 TAX1BP1 DCPS RUMY3 TRPV1 SMC2 BLNK RCC2 FARSB HCCS GAPDH GALNT4 C16orf95 AGPAT5 GPR19 TSG101 TOP1MT MRPS2 MDH2 SERINC5 RAD1 TGIF1 CDCA8 SSR1 FAF1 BCL2L12 NUDT1 HSPA5 RABL3 TXNL1 FAM174C GPS1 MAGOH MRPS18A ERAL1 TCF3 MRPS24 NPM1 JUP VPS72 LRIF1 HPS3 MIS18A ZBED1 GAS7 CCDC51 UBE2T RSRC1 YIPF5 RNF19B LMNB1 CXCL10 SUMO1 MAPKAP1 EFNA4 ADH1B RTCB SERBP1 PSMD12 EHHADH ADSL UBE2W SURF4 SSR2 IMP4 CD164 PTRH2 AP5M1 INTS7 MGAT4B CLXN TMEM50A APEX1 GOLIM4 TRIM28 EI24 BLOC1S4 TSN ITPA GINS1 STAT1 GEMIN6 LSM12 MGAT5 TOMM40 CDKN3 FAM153A SUMO2 MRPL13 SF3B3 DFFA STYXL1 TMEM230 CHAC2 FBXO22 UQCC3 NDUFB5 CHPF DSN1 MED29 TMBIM6 TFB2M NDUFC2 PRIM1 WDR43 ORMDL2 SEC61A1 GPRASP1 CYP46A1 NUFIP1 CFAP70 SUV39H1 CLPS DDX41 MDK TMEM216 ZDHHC9 ZNF260 CCT3 C8orf33 CTRB2 ALYREF PYGM RPL37A EFTUD2 FGF17 MCM8 RBX1 TMEM102 ZNF146 MALSU1 NEIL1 PARG OAS1 GNL3L CENPN TST PRRG2 CEP41 MRPL3 NCAPD3 H2AC13 SUB1 TPCN1 FBXW9 B4GALT1 ANP32A UBE2C BZW1 BIK TMED4 RPL38 SKA3 HROB TNPO1 NTPCR SNRPC CHEK1 DSCC1 C1GALT1C1 SLC7A5 LACTB2 KCTD5 CCDC34 HNF4G PDCD2L CHMP5 STAG2 RPL36A RPS15A EIF1AD SNRNP70 RTCA NKAPL RPLP1 POLR1C ZBED4 SLC35B2 BOLA2B SLC16A3 NOPCHAP1 PHF6 MTURN PIGC ZBTB35 EPHB3 PIGP TUBB HNRNPR RPS4X RFC3 CTSD GLOD4 TRAF7 COL3A1 EIF4G1 WDHD1 VMA21 RPL12 PFDN6 CKS1B SDF2L1 LENG8 MRPL48 SLC9A7 EIF3C LEO1 RDH11 EIF2AK2 ING2 SRSF9 P4HA1 GDAP2 GBA1 SEC14L2 TMEM208 ZNF706 ABCA10 PSMC4 PSMF1 TXNDC17 TIMM13 DBF4 IL4I1 RFC4 BAK1 XRCC5 FIBP ALKBH2 MRPL57 ARCN1 ZCCHC7 PDRG1 NARS2 CCDC138 ZNF664 TMEM106C POLR1F PLK1 FAM32A SGPL1 TMEM69 CSNK2A1 NCSTN NEIL3 ATPSCKMT TMEM41A TNNT3 ALG1 BLOC1S3 DARS1 RAB2A COP1 RPL7 ACTR3 ZNF622 IPO7 BTF3L4 PSMD10 MED20 RXYLT1 MMP9 SRXN1 PSMA6 SSBP1 COA4 KICS2 HSP90B1 YWHAE CALR TFCP2 CDRT4 SDHC SLC16A1 GOLGA8A EMC4 CD276 SPR AK2 DPH6 TUBA1C ZDHHC20 TTC27 TMEM101 ISG20L2 CENPL PRKCI ZNF695 PLXNA2 CBX1 MCM3 NUDT15 CDCA7L SUMF2 PSMD11 CISD2 DTD2 ZC3H15 KBTBD7 CATSPERH RCN1 LSM2 AIFM1 ITGB4 RBBP4 DCUN1D1 HNRNPA1L3 EIF4E2 ADAMTS8 TRIM26 HNRNPA3 ZNF766 FBXO5 TRMT112 GOSR1 ZNF670 CASK MSH3 PTK7 PALB2 CCNC PRIM2 SRM SLBP EIF1AX ACADVL PCNA MTHFD1 SPRTN PRDX3 EXT2 METTL18 MFAP2 BRAP STK16 HJURP CNIH1 IGSF9 RAC1 ATP5MG MYL1 TCP1 THOC3 RCN2 WRNIP1 MTERF3 ENOPH1 RPL27A ADGRG1 WDR77 EIF4A3 CIB1 PEX13 GSTZ1 CCT6A FANCF COPG1 METTL1 MYDGF KIF22 ULBP3 CCT7 SSB MPG EIF4E WDR83OS CAND2 MYH11 SPRYD4 ANXA7 PEX12 MRPL19 TTF2 NIPSNAP1 BUB1 HSD17B10 HGH1 HSPE1 RAP2B ZNF398 TCTN3 CLK4 BICD1 CXCL9 TBKBP1 ZBTB6 RAE1 CSTF2T RMI1 TK1 DPY19L4 PTGER3 CCT2 TMED10 SFTPC NUP42 YKT6 HK2 KNOP1 GMPS PSMB3 FGF10 ZNF28 MRPS28 C5orf15 CELSR1 SEPHS1 FIGNL1 HSPA9 SAC3D1 MEAF6 ATP11B POFUT1 NAIF1 PLAGL2 FOXRED2 IFNGR2 PGA3 EIF3I STAU1 DHRSX TERF1 CNOT11 DDX1 WDR89 EMC1 HSPE1-MOB4 TEX30 MYH6 CDCA5 FIRRM IZUMO4 TMEM258 YY1 SLC30A6 MSH2 NELFE COMT DDX21 CDC6 HDAC1 CFAP68 COX20 NFYA COX6B1 MRPL17 GTF2E2 FBXO28 RPA1 PSMD14 DNAJC14 F2RL1 EMC10 VPS35 AMY2B TGDS HNRNPK RPUSD2 RPS17 COIL SET RMI2 PSMB7 KLF8 MPLKIP ATP13A3 SLC7A11 FAHD1 NAA50 LAMTOR2 SMARCB1 CCNE2 ZSWIM3 EBP RAD51B PDZD11 BCDIN3D RPAP3 BPNT2 DARS2 PLAAT5 POLR2J FBXO6 UQCRC1 SRI NCAPG2 RAD21 ACBD6 VOPP1 CPXM1 GTF2A2 SERINC2 GH1 DDX28 MAN2B1 RPL36 TIMM50 TIMCC PSMA5 RPGRIP1L DPP3 DRAP1 UBE2N PPP1R14B MIMS2 PSAT1 NUDT21 SLC25A15 PIGN RHEB PLOD1 GTF3C6 CUTA POSTN OBSCN RABEP2 TRAF4 FAM187A OSTC PDCD5 DHX32 ZDHHC11B UQCC2 MARCKS PSEN1 TTLL7 HPS6 IER3IP1 RBM34 RALY ZSWIM1 RHPN2 CSTF1 SNRPG YEATS4 GOLGA5 POLR1A C6orf120 KLHL7 TYMS AJM1 TMEM60 ZW10 NFKBIE ZBED8L CENPT WFIKKN1 FAU RBM8A STARD7 MCUR1 ASF1B ZNF540 TSSK6 PI4K2B DTX2 MYCBP ITFG1 CLPB MRPS16 POLR3K SFXN1 HMGB3 OXLD1 PATZ1 COPZ1 UBE2S DDX18 THNSL1 DERL1 MMACHC ZDHHC5 CCT5 TUBG2 IFT52 MMP11 HNRNPAB PMAIP1 COMMD8 PSPH PAIP1 CHRNA5 ARL1 CDC73 BEND3 MPZL1 SCCPDH XYLB HOXB7 NUDT5 RPL30 DDOST CSAD RPS19 TP73 PAQR4 TBCA CAD EIF2S1 MAD2L2 METTL9 ZWILCH FAM220A JAGN1 NEU1 DUS4L FLRT2 DERA PDCD10 C14orf119 ITGA11 CCDC47 AIMP2 ETV4 NPIPA2 EEF2KMT DCUN1D5 PDK4 LAMP2 LYPLA1 RPL28 ZNF576 TTYH3 SLC35B1 CYRIB PIGW TLCD1 ANAPC11 MAD2L1BP PARP1 POLR1H NICN1 C17orf58 MOB1A ADHFE1 ARHGAP11A GALNT10 CENPI CDC42 ZFP69B RPS3 RBM12 PLP2 PPP1CC H2AZ2 RPN1 CACNB2 MTIF2 LMO3 GPHRB TMEM120B MTHFS SERPINH1 NSMCE2 ERGIC3 TOMM6 TMEM186 BOLA3 RPS2 CENPQ SMARCC1 ATP5PB SH3BP4 DDR1 RBBP9 SETD9 ATOX1 CHEK2 PTGDS MCM7 MRPL27 ZNF280C MANEA CENPF NOS1 FLVCR1 RRP1 CDCA2 EIF2S2 PDCD6 BACE2 ABCF2 LRRC59 RPL26L1 PET117 PKMYT1 LYPLAL1 SNED1 ATP2C1 CPNE3 USP5 TSEN34 TFDP2 PAK2 SDE2 CCT4 GORASP2 ZNF526 BACC1 PARK7 RUMY2 CTRC EIF3D ITGB3BP RSL1D1 SCGB3A1 CENPE SNRNP40 NIFK CKS2 WBP11 KIFC1 DCAF7 ADCK2 GPN3 GSPT1 THBS2 PPP1R1C TFDP1 PLBD2 TOP2A POT1 BTNL9 NEDD1 PIGY METAP2 DHRS13 SEL1L3 NUP35 POC1A MRPL22 HNRNPU RPL29 ZBTB41 PHF20 LSM8 GTF2A1 CLDN12 PEX10 NIP7 CTSV MTAP KTI12 CBX4 DNAJC10 TMEM167A RUVBL2 PSMD9 TGIF2 KIF26B RPP40 PRSS53 MRPS34 CTHRC1 HNRNPL PPIF GALNT1 TGS1 TOMM20 PSMA4 STARD10 RUMY4 FZD6 LANCL2 EEF1D IDH1 RBBP5 FLAD1 MRPL47 SCFD2 APBB1 STAC2 SDF2 RPL39 MCTS1 BLOC1S5 RTKN NUP88 OGFOD3 GOLGA8B RNASEH1 TMEM106B GDI2 SCART1 NOP14 SKP2 MTFP1 SPTY2D1 MCM4 ATG101 TPRKB PDCD2 MRPS18C RPL7L1 UMAD1 PLIN4 NMB MYO1E GGH CHID1 CRCP TUBE1 MTFR2 SQLE HSPA13 ARL5A MAP3K13 DHCR7 SRD5A1 NUP210 RPS10 HACD2 TOP1 CIAO2A SHISA2 KLHL8 LSM14A TVP23B RPS24 IPO9 NPM3 APBB3 NXT2 ADK RPN2 NPIPA5 ENO1 SSRP1 PIGM ATG5 LIG1 RBM12B SLC50A1 LCMT2 SEC22A HSF4 MRPS11 IFT70B FAAP24 INIP SMC1A DPH1 LBX2 MRPL9 NDUFS1 SRRD SLC61A1 DCAF12 MARS2 GCC1 RFC2 ENOX2 ZNHIT2 C1orf74 METTL2A LYRM9 TNPO3 RNF141 RGS11 SLX4IP UBE2K CGAS SHLD1 SPP1 LMNB2 BCL7C RCAN2 ADIPOR1 SNRPD3 CENPU ACTL6A MARVELD3 ELMOD2 MOCS3 SKA1 GPD2 MRPL53 TRIB3 SRP72 WDR75 NUBPL PREB H2BC12 PPP1R3C OAS3 NOP16 CELA3A DNAJB11 FCF1 RPP25L NDUFB6 TIMELESS KLHL12 RHNO1 EXO1 HSD3B7 BZW2 FADD HMMR EEF1E1 POLR2K C9orf78 H3-3A NSFL1C HEATR1 DHX40 EXOSC4 PRKCSH ORC5 MARCKSL1 SAYSD1 GNPNAT1 ZNF544 HNRNPF NDUFB11 RPAP2 PNPO SC5D MSH6 RPS16 TIMM8B VMA22 TAF1B NLN ADAM10 MBTPS2 POLR2E UGGT1 THUMPD3 ELAVL1 NAA20 CAND1 ANKRD24 RBM41 CENPH LMAN2 CHCHD5 PRMT3 SLC25A40 ERLIN2 PIK3R2 ANO5 CLP1 DLAT TRIAP1 PIGU METTL5 CLTC GNAI3 PSMB4 RNF40 SLC16A11 PPAT RRP15 KIF20A SPC24 RANBP1 UCK2 C1orf53 POLR1G TBL2 HYOU1 SUPT16H LLPH C2orf92 VKORC1L1 POLR2D CAPRIN1 LIPT2 OIP5 PDIA3 ETFB COPS8 GNG10 DPY30 APH1A RIMS4 ERH MMP7 NOB1 SCAMP1 SLC2A1 MRPS7 NIPA2 HSBP1 ZNF138 ZNRF2 RPS18 CHTF8 ABHD10 BORA B4GALT7 POLE2 ZNF281 ANP32E HMGN1 CBX3 PIGF PPP4C TMCC1 CPSF3 RPS9 FABP3 VBP1 LIN9 BUB1B TSLIG3A CENPK VRK1 BRIP1 TIMM23 ATP5MF APOBEC3B FSAF1 ZNF277 GOLM1 ZBTB24 PPT1 XTBD1 METAP1 SYNJ2BP-COX16 STAMBP H3-3B GSS CCDC90B COPG2 CENPO MTHFD2 KARS1 ATP5ME WDR46 ADRM1 STMP1 ATP5F1C KIF18A AMT PSME2 SIGMAR1 UCHL5 SCAMP3 RRS1 RPA2 CCDC167 DIAPH3 KIF15 NUTF2 SCN2B CFAP44 PNPLA7 TDP1 PPIB RNF181 PPP1R8 UTP18 YAE1 UBAP1L TMEM182 BYSL PALS2 PHF14 EIF3J MRPS23 GTF2E1 AGA EME1 SNAP29 MIEN1 CCZ1 MAPRE1 SYCE3 TTK TIGD2 OLA1 METTL21A SYT15 BLM TGIF2-RAB5IF SHQ1 PRKDC RBM24 PGAM5 ATRAID WDR4 COPB2 YRDC TMEM33 MRPL37 C6orf62 ATXN10 USP1 NUDCD1 DNPH1 HAUS8 RTRAF ABCA5 HARBI1 PLAU URB2 FOXM1 NTHL1 NDUFA7 TMEM14C MRPL12 NUDCD2 TMEM209 NLE1 CENPW ROMO1 PPA2 HAT1 PA2G4 C5orf22 ACTA1 DNAAF5 RPL35A H2AC11 MYOM2 FTSJ1 UQCC4 DCTPP1 MANF URI1 CKAP5 XRCC6 PILRB G2E3 ANKH PPHLN1 HSF2BP STX6 CFAP91 MOB4 SNRPF AMMECR1 ATP5MF-PTCD1 CLCN3 TRAM1 ZNF268 RNF20 GRWD1 UHRF1 ZPR1 EEF1G PANX1 DNAAF2 YIPF2 RAB11FIP3 SEC23B STIP1 CDK1 DEPDC4 ERGIC2 PPP1CA RPA3 RPL19 NCAPH RUVBL1 LDHA PTMA NCAPD2 MED28 DCTN5 MT1M DKC1 TMEM237 NDUFA9 UTP14A UBE2F BECN1 BNIP1 RAD51 MAGEF1 SF3A3 SLC25A5 RBM27 PACC1 NCBP2 SUCO ENTPD7 MRPL36 AMACR B4GALT4 CDCA4 MRPS12 USP14 TUBG1 NOC2L PLGRKT NMRK2 DPM2 NSUN4 CENPA SRP9 GPR160 FAABTP LSM4 EME2 CDK4 RSPO3 UNG RPE ALG5 ANKDD1A SLC35E1 RPP21 KDM4A POLR3C SRD5A3 H2AC17 RAB7A NANP CANX E2F6 ABT1 RAD23B MRPL42 TMA16 HLF TUBA1B SFRP4 VIP GFUS RPS20 ORC4 BRD7 GSTP1 VPS33A ERCC8 CDC25C E2F5 CHRAC1 LGMN FUCA2 ERCC2 TCF19 PSMG3 WDR74 IMPACT ADAM33 STOML2 TATDN1 SOX9 CHURC1 MRPL11 EIF2AK1 RPS11 DNAJC22 COL1A1 SNRPB2 DCAF13 PGRMC1 CAPZA1 CSE1L GANAB MAN2C1 DLGAP5 MYL2 ASF1A KLKB1 GART SLC25A27 SASS6 COX7B TFG CNTNAP1 ASCC3 RABIF TALDO1 CRNKL1 BCAP31 PTBP3 NIF3L1 CDC20 SUMO3 MRPL50 S100A2 SRPRB PAK1IP1 SYAP1 TWF1 RPLP2 CRLS1 BANF1 GMCL1 DNAL1 GTPBP4 FAM184A OR2I1 SPAST PSME1 PARS2 CNTN3 CEP20 ATP6V1E2 DCLRE1A YTHDF1 NOL10 DOLPP1 CCDC137 DUSP11 NMD3 HSPD1 SLC35F5 COX7A1 PEX2 EBAG9 TMSB10 GLRX3 SNRPD1 PRC1 MEAK7 CHRD ARMC6 LCLAT1 TM9SF2 SIPA1L3 NUF2 ZNF714 GNG7 SOX4 MRPS30 DDX27 OCIAD2 MYCL ZNF74 BOP1 DDX56 TCAP STIL LSM1 TMEM187 GNPDA1 UQCC6 PRDX2 FAM111B UCHL3 TMEM123 UBE3C SAP18 ZNF786 PIN4 CA4 SELENBP1 MCM2 PDIA4 SKA2 TCEA1 TRAPPC2L ALG10 SPINT1 CDC25A POLE3 ZNF480 FPGT NOL7 PEG3 RPL27 TBL1XR1 TIMM9 GTSE1 YIPF4 POLDIP2 PLIN3 FAM193B CHAD MRPS18B CORO6 MORC4 LSM7 RGN TAF7 ZWINT LFNG ALDH18A1 HDGF TM9SF3 AP3M1 ZNF471 COMMD3-BMI1 MTDH DEPDC1 SHCBP1 RPIA NME2 KHDRBS1 MCCC2 ZNF574 NPIPB5 ARPC1A RPL24 MYBL2 EXOSC3 REST EBPL KIAA2013 ZNF367 DHFR MRPL21 SNRPB MRPS15 TMEM97 TRIM66 ULK1 KIF2C FAM110A MINPP1 UBQLN1 LSMEM1 PLEK2 GINS3 PDCD11 PYCR1 YIF1A RPLP0 KRABD5 RPL37 ZNF581 USP18 RPL8 UBE2I PPM1G APMAP SEPHS2 RAMACL YARS2 DNAJA3 BUD31 PLIN5 GLE1 SLC35A2 TMX1 AURKB GCSH TXNDC5 ACACA RRP36 MAPK8IP3 ABCE1 ZNF623 XPR1 PGA4 CHAF1B NUP62 ATP6AP2 GRSF1 DTWD2 EPRS1 TRAIP PSMD5 TMEM87B MRPL16 RAMAC THOP1 CHAF1A LSM14B SF3B6 MND1 NCAPG LAPTM4B CBFB SEC61G ALG6 CKAP2L UBE2E3 CLPTM1L SMARCAL1 HTATSF1 TRMT5 TNFRSF21 NUDT19 CRNN PSMA2 TXNDC9 ZFP64 TRIM24 ARHGAP33 ERICH6B ZNF468 LDAH ANKRD36 TREM2 MUSTN1 COX17 KIF2A RNF26 TLCD3A CEP55 SF3B5 ZNF572 NEK2 TPX2 MTCH2 ARF6 TMEM68 TMEM117 TMEM147 RAB10 MRTO4 SURF2 GFPT1 TMEM54 SLC33A1 DNTTIP1 NDUFAF6 POLR2G KIF23 CNPY2 ZNF107 KHSRP SFR1 TRAP1 ATP5MC2 LRRC39 PSMD8 LONRF2 NACC1 C11orf98 SLC44A1 IARS2 PIGK METTL13 ATRN GEMIN2 SNRPD2 ADCY5 SLC25A34 RFWD3 PSME3 FAIM GGCT POLR2H AGPS MIOS MMS22L APOC2 HELLS KDM1A TOR1B EDEM2 NANS NHP2 PDIA6 ALG14 DRG1 RPL35 CD320 TM2D2 POMP ADPRS P2RY6 FBXO4 G3BP1 PARN SHMT2 ORC1 NUP93 PPIH TMED3 BOLA2 BIRC5 GALNT7 RWDD4 GTF2H3 SMYD3 RACGAP1 RAB22A CCDC180 KIF20B RPS29 PSMB5 COMMD1 RPS10-NUDT3 FN3KRP SPC25 EDF1 GSTCD GOLT1B EXOC4 LOXL2 HDAC8 POLD2 ZCRB1 LYRM4 UMPS AGAP6 UFSP1 NUP37 ACTG1 SLC35F2 AIG1 ATAD3A TCF20 ZNF593 EBNA1BP2 HMGN2 TSPYL2 MAL MAST3 KIF11 CFL1 HMBS ZNF627 LMBR1 PRPF38A NACA GALNT2 BCL7A BCCIP KDELR3 GTPBP10 KPNB1 PRRC1 ALKBH4 NIT2 TMEM14B TIMM8A C3orf38 NDUFA12 BCAS2 HS2ST1 XRN2 ATP6V1G1 ALG8 ARMC10 TMEM9 JRKL PHB1 NETO2 THAP1 PSMA7 SMG8 ADO EARS2 GNL2 STRA6 ABRACL NAA15 POMK USP44 TFAP4 NME1-NME2 RPL6 TMEM223 PALM E2F3 SLC39A7 LONP1 DYNLT1 TIPIN GPN1 SIL1 USB1 CMTM6 CASP6 EIF3E EIF3M CLIC1 MGST2 PNO1 CDK7 RNASEH2A NDC80 MYL7 GADD45GIP1 LCN10 NUCLEOLIN HNRNPC ZP3 TROAP C8orf76 SIKE1 RPL10A C4orf46 COQ5 RRM1 CHPF2 CNIH4 COPS5 ZBTB33 RPL15 WDR3 EIF2A LRR1 GALNT16 API5 RXRG TRUB2 CKM PRPS1 ZNF408 CASP3 MAPK6 GM2A UBAC2 TIGAR PSENEN COMMD5 PTGES3 SORD DDX49 RCC1 NEK6 PEX7 LSM5 ZNF668 RBM18 CETN3 HDIP1 NDC1 ST14 ZNHIT3 RAD18 CERS6 THG1L PGGT1B CYC1 ACBD3 EIF3H CRIPT LGALS3BP WDR76 PSMB1 ZNF92 DPH5 RERG PYCR2 SUV39H2 SND1 GSR DNMBP ANLN TEFM MRPL43 POLR1B TRIM32 LRRC42 NAALADL2 XPO5 ZNF845 SEC23IP SLC39A6 SPDYE3 RPS7 OGT CDCA3 METTL6 SMUG1 LRRCC1 NRAS PCBP2 RNPC3 RPS13 FUT8 HELZ2 CHAMP1 COMMD4 VPS25 DTX3L P3H4 AJAP1 ACOT13 MPHOSPH10 SMS SNX8 NUS1 YWHAQ PARPBP PHYHD1 PMM2 NDUFB4 MORN2 PPIA ZNF687 YIPF3 COX7A2 PLA2G4B SPCS2 PUS7 ACADL CA9 RUMY1 TSEN15 SERF2 ORMDL3 CANT1 GMDS DDB1 VCF1 CTSC NTAQ1 UBA2 NAT10 HSPA4 MIMS1 BID UBE2L3 NUDT8 DAP MRPS33 DAD1 CDKAL1 ECT2 ERLIN1 MRPS35 GRPEL1 TMTC4 PDCL3 TIMM17B AAMP OST4 FARSA TOR1A ZNHIT1 CDC45 RRP1B CXADR ODC1 RRP7A ZNF148 MAN1B1 BMERB1 GDF10 SLC25A1 KRTCAP2 PBK TM9SF4 CLNS1A CPA1 SMARCA4 TMED7-TICAM2 POP7 CSTF2 H4C11 MMADHC TP53RK PLAGL1 PRDX4 IFI6 RNF2 ANK2 SPTLC1 TIPRL CAAP1 NRBP2 EPB41L3 RPF1 ACACB PSMB6 BPNT1 KCNAB1 MGME1 LRRC8D CCDC134 TRIP13 CDYL VMA12 MGAT2 NUP155 POLR2F CCNB1 ERP29 PRPF6 KPNA4 VAPB MED18 RAN CCDC43 CORO1B SDAD1 TRMT10C NOL11 TET3 H1-0 ME3 CCNA2 TYW2 CCNB2 ACTR2 RAB4A RDM1 SYNCRIP LRRC58 NOX4 ATF1 TUFM EIF6 CCDC86 UBE2Z AKR1A1 ZBTB9 NENF MRPL45 TMEM177 RRP9 UBD EIF2S3 MRPL18 SLC25A17 TTI1 LTAP1 CDT1 TSKU CYP2E1 SNRPE COPE PLA2G7 SLC30A5 MAD2L1 RIOK2 GET3 TSNAX CBX7 TAF10 GGPS1 SUZ12 ACTN2 EXOSC5 TMEM256 LMAN1 DNAAF10 TBL3 COPB1 WDR5B CKAP4 C11orf58 TTN PMEPA1 ASPM UTP23 NSUN2 PABPC1 PPP1R1A C11orf24 IFIH1 ARMC1 ATAD5 MRPL30 MEA1 TMEM248 NDE1 SAR1B DDX54 CPSF6 COA1 ADCY6 SNX6 BPHL MED19 ACY1 CDC123 ATF5 CIAO1 UTP25 TSFM TMPO COA7 APEX2 H2BC12L SGCG CTCF KIF4A PTPMT1 SMC3 PRPF4 RFT1 UBL5 MEX3D AZIN1 USP10 YIF1B KIF14 COA3 SDC1 FBXL4 INTS5 DTL LZIC KLHL41 DHX9 SLC1A5 PDIK1L MRPL51 TXNDC12 CKAP2 NMRAL1 GPHRA NDUFB3 AATF COX16 DAP3 TSPAN6 BRCA1 TFAM ANKRD22 MRPL14 NDUFA13 NKIRAS2 TRAPPC6A E2F7 MTX1 ITIH4 NELFCD CD47 MRPS26 NUP107 MORC2 AVEN CACNB1 ALG3 PSMC2 ART3 TARS1 TRMT9B ISCA2 BRCC3 PAFAH1B2 HES6 IFT56 ZNF669 AAGAB KCNQ4 DGCR2 ALG10B SPMIP6 ARHGEF39 MNAT1 NTMT1 FANCI SNTG2 GPT CCDC117 ESCO2 APRT MRPL49 CENPM CACNB4 COX6A2 HHATL GLO1 TSR1 ELP4 ACLY HACD3 MRPL24 IRAK1 TMED1 NSL1 FSCN1 SLC39A3 MAP2K6 ADNP GID8 NPY1R PLEKHA8 TUBGCP6 TICRR DNAJC19 FXYD1 SLC35A3 RBMX2 MCM10 TMCO1 POP4 TRMT61B PUF60 PHF5A TARS2 TMEM185B DIP2B PPP1R11 ISG15 PIGX KPNA2 UBFD1 YJEFN3 MAZ MRPL15 POP1 GGCX UBIAD1 MAGOHB LCN6 ICMT PUS3 RFC5 NR4A1 ECD NMI SNX4 ZNF217 NSDHL MEX3A DCLRE1B B3GALT6 IMMP1L TMEM161A RBIS GFER SLC67A2 SINHCAF MRPS14 MRPL44 CDKN2A XRCC2 LSR BRIX1 PET100 STEAP1 HUS1 NUDT4B NR2C2AP ZNF3 CREB3L4 SLC25A39 DENR FKBPL FAM120A MANEAL CDH1 KIF18B CENPP NOLC1 MELK GOLGA8N TUBA8 ZSCAN2 FANCD2 CDCA7 ECHDC2 PAICS NDUFAB1 C9orf85 SUPT4H1 RPS3A PAFAH1B3 PPP2R5E ATP5MC1 LRPPRC GNL3 MKI67 COA6 SPDL1 GTF3C4 ST13 SMARCE1 CBX8 NDUFB2 CHCHD1 HNRNPUL1 NIPSNAP3B PLK4 RPL18 PTDSS1 LMTK1 RPL31 C15orf40 CYB5B GARS1 MLEC HDAC2 DSG2 NOP10 TAF1A PKNOX2 TOR3A PCCB MKKS GLMP CTSB XIAP RBBP8 FAT1 JMJD4 AGAP9 AP1S1 ILF2 FAF2 PRORP GPATCH2 RBL1 SLC7A1 SDSL MZF1 PMS2 NABP2 TRHDE C19orf53 ATIC DIABLO ZNRD2 COQ2 TRMT6 ARL6IP1 TOMM5 BCL10 PHYHIP HM13 KEAP1 CAMK2A MIX23 CDC5L AIRIM B4GALT3 PDAP1 SYN2 KDELR2 CCT8 EFCAB11 SLC39A11 AP5S1 RPL22L1 YWHAZ C1QBP EZH2 GINS2 YIPF6 PRR19 PRDX1 SYNGR2 DUSP14 MIEF1 RPF2 CNOT6 HLCS KNSTRN SSR3 TMX2 ENY2 NAGA PRMT5 TRIM73 TNFSF10 EIF4EBP1 CHCHD2 DCK SMOX MRPS17 RAD51AP1 MKRN1 EIF2B2 YTHDF2 PSMB2 MCM6 TKFC RPS21 RNF34 MRPL4 MARVELD2 PES1 BRCA2 ACKR1 MXRA5 LYRM2 PSMG1 ZBTB12 MRPL40 PTTG1 SWI5 RAB3IP IQGAP3 PRELID1 CHD4 ZNF48 PFDN4 YES1 CPSF2 GPN2 KIAA1143 ACP1
Column: mmc3.xlsx-A_-_scDEGs-Gene_numbers_of_aquired_GEPIA_datasets
Caption: Supplementary material

Paper: PMC10189096 (part 1 of 2)
